Paper: PMC8447788
Gene lists read by software from the paper's tables and supplementary files (Rummagene). Names were converted to human gene symbols, whatever the organism studied; row order is not kept.

Column: 13075_2021_2619_MOESM3_ESM.docx-0-Gene
Caption: sequences of all the primers used in this study are listed in Supplied Table **1**  Additional file 3: Supplied Table 1
Genes (23): GAPDH, IL6, MIF, IL36B, CXCL2, CCL2, PTGS2, LIF, MMP1, CXCL1, CXCL9, CCL8, TLR2, CXCL11, CCL20, MEFV, MMP3, VEGFA, IL34, CXCL8, CSF2, RELB, CXCL10
